Source: Rummagene, which extracts columns of genes from supplementary tables. Genes are given as human symbols even where the study used another organism, and not in the table's order.

Genes (15): ABCG2, ALPL, BCAS3, CASR, CLDN14, DGKH, GCKR, HIBADH, PDILT, POU2AF1, RGS14, RSPH14, SCNN1B, SLC22A2, WDR72
Column: 41467_2023_43400_MOESM4_ESM.xlsx-Supplementary_Data_2-Unnamed_3
Caption: Using the genome-wide significance cutoff (P < 5 × **1**)  Supplementary Data 1-15

Genes (10): AOPEP, BCAS3, CASR, CYP24A1, DGKD, MAPT, RGS14, SLC30A10, TMEM252, ZFPM1
Column: 41467_2023_43400_MOESM4_ESM.xlsx-Supplementary_Data_3-Unnamed_13
Caption: Using the genome-wide significance cutoff (P < 5 × **1**)  Supplementary Data 1-15

Genes (26): ADRA2C, ANXA9, AOPEP, ASCC3, CLDN10, DOCK3, GIPR, ISL1, MAPT, PDE8A, POC1A, PRKAR2A, PRRT1, RNLS, SHROOM3, SLC12A1, SLC30A10, SLC41A1, STAP2, TFAP2B, TMEM252, TRPV5, UGT8, VEGFA, ZFPM1, ZNF468
Column: 41467_2023_43400_MOESM4_ESM.xlsx-Supplementary_Data_5-Unnamed_7; 41467_2023_Article_43400.nxml--Gene
Caption: Using the genome-wide significance cutoff (P < 5 × **1**)  Supplementary Data 1-15

Genes (28): ABCG2, ALPL, ANXA9, ASCC3, CDC25A, CLDN14, CYP24A1, DGKH, DXO, EIF4G3, GIPR, GRM2, KANSL1, MAPT, MSH5, MXD3, NBPF3, NSD1, RAD54L2, SLC12A1, SLC34A1, SPPL2C, STH, TNXB, TSBP1, UMOD, VWA7, ZFPM1
Column: 41467_2023_43400_MOESM4_ESM.xlsx-Supplementary_Data_6-Unnamed_9
Caption: Using the genome-wide significance cutoff (P < 5 × **1**)  Supplementary Data 1-15

Genes (53): ADRA2C, ALPL, ANXA9, ARL17A, ARL17B, ASCC3, ATF6B, C4A, CCHCR1, CFB, CLDN14, CRHR1, DCAKD, DGKD, DNAJC3, EPRS1, F12, GNAZ, GP2, HIBADH, HLA-B, HLA-C, HLA-DQB1, HLA-DRB5, KANSL1, LRRC37A, LRRC37A2, MAPT, MICA, MICB, NOTCH4, NUCKS1, PFN3, PLEKHM1, PM20D1, POU5F1, PRELID1, PSORS1C1, RAB24, RAB29, RGS14, RNF5, SLC34A1, STAP2, TAX1BP1, TBX2, UGGT2, UGT8, UMOD, USP40, VARS2, WNT3, ZNF468
Column: 41467_2023_43400_MOESM4_ESM.xlsx-Supplementary_Data_9-Unnamed_7
Caption: Using the genome-wide significance cutoff (P < 5 × **1**)  Supplementary Data 1-15

Genes (199): ABCF1, ABHD16A, ACSM2A, ACSM2B, ACSM5, ADRA2C, AGER, AGPAT1, ALPK3, ALPL, AOPEP, APOM, ARHGAP27, ARL17A, ARL17B, ATF6B, ATG16L1, ATP6V1G2, BAG6, BCR, BRD2, BRIP1, BTNL2, C2, C4A, C4B, C6orf136, C6orf47, CASR, CBFA2T3, CCHCR1, CDK18, CDSN, CFB, CLDN10, CLDN14, CLIC1, CREB5, CRHR1, CSNK2B, CYP21A2, DBN1, DCAKD, DDAH2, DDR1, DGKH, DNAJC3, DOK7, DSTYK, DXO, DZIP1, ECE1, EHMT2, EML2, F12, FAM193B, FBP1, FBP2, FGFR4, FLOT1, FMNL1, GFAP, GGTLC2, GNAZ, GNL1, GP2, GPANK1, GPRC5B, GPSM3, GRIK2, GRK6, HDGFL2, HEXIM2, HGFAC, HIBADH, HLA-B, HLA-C, HLA-DMA, HLA-DMB, HLA-DOA, HLA-DPA1, HLA-DPB1, HLA-DQA1, HLA-DQA2, HLA-DQB1, HLA-DQB2, HLA-DRA, HLA-DRB1, HLA-DRB5, HLA-G, HOXA10, HOXA7, HOXA9, HSPA1A, HSPA1B, HSPA1L, IER3, IGLL5, IRF2BP1, KANSL1, LIPM, LRPAP1, LRRC37A, LRRC37A2, LSM2, LST1, LTA, LTB, LY6G6C, MAP3K14, MAPT, MCCD1, MICA, MICB, MPIG6B, MPND, MRPS18B, MSH5, MYPOP, NEU1, NGEF, NMB, NOTCH4, NOVA2, NRM, NSF, NUCKS1, NUTM2F, PBX2, PDILT, PDLIM7, PFN3, PGM5, PLEKHM1, PM20D1, POU5F1, PPP1R13L, PPT2, PRELID1, PRR7, PRRC2A, PRRT1, PSORS1C1, PSORS1C2, RAB24, RAB29, RAB36, RAP1GAP, RGL2, RGS12, RGS14, RING1, RNF39, RNF5, RSPH14, RUNX1, SAPCD1, SFTA2, SH3GL1, SIM2, SIX5, SKIC2, SLC26A9, SLC28A1, SLC34A1, SLC41A1, SLC44A4, SLC45A3, SLC60A1, SLC71A2, SPATA32, STAP2, STH, TBX2, TBX4, TCF19, TFAP2B, TICAM1, TMEM128, TMEM252, TNXB, TRIM10, TRIM15, TRIM31, TRIM39-RPP21, TRIM40, TUBB, UGGT2, UGT1A10, UGT8, UMOD, USP40, VARS2, VWA7, WHR1, WNT3, ZFP57, ZFPM1, ZSCAN2
Column: 41467_2023_43400_MOESM4_ESM.xlsx-Supplementary_Data_10-Unnamed_13
Caption: Using the genome-wide significance cutoff (P < 5 × **1**)  Supplementary Data 1-15

Genes (34): ABHD16A, ACO2, ADRA2C, ARL17A, BAG6, BCR, C4A, CRHR1, DOP1B, FNDC4, GCKR, GLP1R, GPSM3, INO80, LRRC37A, LRRC37A2, MAPT, MED1, MXD3, NCR3, PLEKHM1, PM20D1, PRELID1, RGS14, SCNN1B, SF3B1, SUPT7L, TMEM151B, TMEM170A, TRIOBP, UGT8, VARS2, WNT3, ZNF19
Column: 41467_2023_43400_MOESM4_ESM.xlsx-Supplementary_Data_11-Unnamed_1
Caption: Using the genome-wide significance cutoff (P < 5 × **1**)  Supplementary Data 1-15

Genes (126): ABCF1, ABHD16A, ACO2, ACSM2A, ACSM2B, ACSM5, AGER, AGPAT1, ALPK3, ALPL, ANXA9, AOPEP, ARL17A, ARL17B, ASCC3, ATF6B, ATG16L1, BAG6, BCR, BRD2, BRIP1, C6orf136, C6orf47, CASR, CBFA2T3, CDK18, CLDN10, CLIC1, CSNK2B, DBN1, DDAH2, DDR1, DGKD, DGKH, DNAJC3, DOK7, DOP1B, DSTYK, DXO, DZIP1, ECE1, EHMT2, EML2, EPRS1, FAM193B, FBP1, FGFR4, FLOT1, FNDC4, GNL1, GPANK1, GPRC5B, GRIK2, GRK6, HDGFL2, HEXIM2, HIBADH, HLA-B, HLA-DMA, HLA-DOA, HLA-DPB1, HLA-DQA1, HLA-DQB1, HLA-DRA, HOXA10, HOXA9, HSPA1A, HSPA1B, IER3, IRF2BP1, KANSL1, LRPAP1, LSM2, MAP3K14, MAPT, MED1, MPND, MRPS18B, NEU1, NGEF, NSF, NUCKS1, PBX2, PDLIM7, PGM5, PLEKHM1, POU5F1, PPP1R13L, PRELID1, PRRC2A, RAB29, RAP1GAP, RGL2, RGS14, RING1, RNF5, RUNX1, SCNN1B, SF3B1, SH3GL1, SIM2, SIX5, SKIC2, SLC28A1, SLC34A1, SLC41A1, SLC44A4, SLC60A1, STAP2, SUPT7L, TAX1BP1, TBX2, TFAP2B, TICAM1, TMEM128, TMEM252, TRIOBP, TUBB, UGT8, UMOD, USP40, VARS2, VWA7, ZFPM1, ZNF19, ZSCAN2
Column: 41467_2023_43400_MOESM4_ESM.xlsx-Supplementary_Data_12-Supplementary_Data_12_The_protein_expression_for_the_prioritized_genes_in_the_kidney_from_human_protein_atlas
Caption: Using the genome-wide significance cutoff (P < 5 × **1**)  Supplementary Data 1-15

Genes (61): ADRA2C, AGER, ALPL, AOPEP, ATG16L1, BAG6, BCR, BRD2, CASR, CCHCR1, CDK18, CDSN, CRHR1, DDR1, ECE1, EHMT2, EPRS1, F12, FBP1, FBP2, FGFR4, GCKR, GFAP, GLP1R, GRIK2, HLA-B, HLA-C, HLA-DPB1, HLA-DQA1, HLA-DQB1, HLA-DRA, HLA-DRB1, HLA-DRB5, HLA-G, HOXA9, HSPA1A, HSPA1L, LST1, LTA, LTB, MAPT, MICB, MSH5, NOTCH4, POU5F1, PPP1R13L, PRRC2A, PSORS1C1, RGS12, RUNX1, SCNN1B, SF3B1, SLC26A9, SLC28A1, SLC44A4, TBX2, TCF19, TUBB, UGGT2, UGT1A10, UMOD
Column: 41467_2023_43400_MOESM4_ESM.xlsx-Supplementary_Data_14-Supplementary_Data_14_Drug-gene_interactions_for_the_prioritized_genes
Caption: Using the genome-wide significance cutoff (P < 5 × **1**)  Supplementary Data 1-15

Paper: PMC10657403
